Paper: PMC10987651
Source: Rummagene, which extracts columns of genes from supplementary tables. Genes are given as human symbols even where the study used another organism, and not in the table's order.

Column: 44320_2024_19_MOESM6_ESM.xlsx-Dataset_EV5-Unnamed_1
Genes (29): CDK2, PEX14, AKT1, CBLB, GRB2, FEN1, ARF1, LSM3, BDNF, PSMD4, CGA, BAK1, RHOA, ERBB3, PEX19, HBA2, XIAP, DR1, RAC1, SKP1, IGF2, SMAD1, NCBP1, GTF2F1, BAD, PPP3CA, JUNB, RCC1, LCP2

Column: 44320_2024_19_MOESM6_ESM.xlsx-Dataset_EV5-Unnamed_2
Genes (29): ARFIP2, SKP2, NCK1, BCL2L1, CASP7, LSM2, PDPK1, BATF, CKS1B, GTF2F2, PEX3, NTF4, RAN, NCBP2, IGFBP4, CASP9, PEX19, ARHGAP1, BTRC, PCNA, GRB2, SMAD4, DRAP1, HBB, VAV1, CGB5, NRG1, PPP3R1, RAD23A

Column: 44320_2024_19_MOESM11_ESM.xlsx-Source_Data_Figure_1-Unnamed_2; 44320_2024_19_MOESM11_ESM.xlsx-Source_Data_Figure_1-Unnamed_4
Genes (249): UBLCP1, PCNA, MCMBP, SLC39A14, WDR62, MUC7, RAC1, GPR18, IGF2, ZBTB16, BOC, FABP7, ORC4, STX5, PBX2, BCL2L1, VEGFD, MCM2, GCDH, FANCA, PMCH, CEBPG, RFX3, PDE9A, RAB3B, SLC25A6, SF3A1, CASP9, CRIPT, RAB3IP, NR3C1, SKP1, FABP4, PEX3, RIPK2, L3MBTL2, MAFG, CASP3, DEFA1, ZNF213, HNRNPLL, BAK1, OSM, DCP1A, CNN1, NCBP1, C3orf38, BMP5, RAD23A, SERPINB3, BDNF, ARF1, ABCF3, PDHB, GPD2, CKS1B, MAOB, LCP2, MOBP, CD151, ZBTB25, HGS, DCTN6, ATAD2, PSMD4, PEX16, CTCF, COPB1, PDPK1, FAAP24, HPCAL4, NKX2-5, PLXNA4, ZNF688, PROS1, RB1, HBA2, MAD1L1, GRIK2, HBB, ETF1, NPC2, ARL6IP6, MAD2L1, NAT2, RHOC, GRB2, BTRC, CD81, PSEN2, CASP2, FANCC, HDAC1, GALK1, HSP90AA1, PEX11B, DBN1, PSMD5, ATP5PO, PHF21B, ZC3HC1, NDP, LMBR1L, TM4SF4, ARHGAP1, NQO2, MRPS25, LUM, ATF3, GP1BA, MCM3, EIF3E, H1-2, CKB, REM2, HCLS1, AKT1, ARFIP2, BTC, PDGFRA, CGA, UGGT2, ERBB3, LSM2, ARHGEF15, CLPTM1, STK25, UBE2I, BAD, GADD45A, DNAJA1, CDK2, SLC22A15, IGFBP4, GINS3, FAS, SMAD4, SLC6A1, STAC3, GMPPA, LAT, CD34, HIF1A, CRADD, PGAP2, ZCCHC9, NRG1, GTF2F2, SNX21, PPP6C, NCBP2, EMD, LSM3, PPIL3, MCM10, SEMA4G, DUT, ARMC1, FKBP3, CSGALNACT2, BATF, FANCG, KHDC4, FOS, PPP3CA, BEST1, APOD, MNAT1, CBLB, ASS1, TP53, VILL, NF2, CGB5, LMNB1, RCC1, HBZ, DDIT3, CANX, MIIP, CASP7, BYSL, GRAP2, ZNF350, ITPA, FEN1, CA2, ITPK1, CWF19L1, GTF2F1, MCM5, TIRAP, NUDT4, NECTIN2, PRRC2B, RGR, KLHL6, LMNA, TSTD2, NUP62CL, PEX19, PDE4D, RHOA, XIAP, NFIB, SYCE1, SMAD1, NCK1, SKP2, SLC35G2, INPP1, IFIT1, NOD1, CXCL11, SHMT2, PTPRS, LAMP2, PEX14, NONO, MCCC1, DRAP1, RBM3, JUNB, RXRB, NTF4, DR1, HLA-DMB, NFE2L1, PPP3R1, NPDC1, CENPA, PSMD12, RAN, UBE2G2, RIC3, NDFIP1, RTL10, ORC2, RACK1, ACVR1, SCARB1, WDR41, NUDT2, GCG, DLX4, CLEC2D, VAV1, SALL2, ARSA

Column: 44320_2024_19_MOESM13_ESM.xlsx-Source_Data_Figure_2_and_EV5-Unnamed_2; 44320_2024_19_MOESM13_ESM.xlsx-Source_Data_Figure_2_and_EV5-Unnamed_6
Genes (16): LAMTOR2, BABAM1, LAMTOR4, NSL1, BRCC3, LAMTOR1, PMF1, LAMTOR3, MIS12, DSN1, ABRAXAS2, SHMT2, BABAM2, RRAGA, CENPC, RRAGC
